Source: Rummagene, which extracts columns of genes from supplementary tables. Genes are given as human symbols even where the study used another organism, and not in the table's order.

Genes (11): MMP10, MMP11, MMP13, MMP2, MMP3, MMP7, MMP9, TIMP1, TIMP2, TIMP3, TIMP4
Column: ijo-57-03-0707.nxml--A_MMPs
Caption: analysis of MMPs and TIMPs, the experiment was conducted as aforementioned and all oligos (**Table II**)  Primer sequences used for quantitation of MMPs and TIMPsGeneMMP2ReverseMMP3MMP7MMP9MMP10MMP11MMP13B, TIMPs.TIMP1TIMP2TIMP3TIMP4

Paper: PMC7384851
